Paper: PMC3308052
Source: Rummagene, which extracts columns of genes from supplementary tables. Genes are given as human symbols even where the study used another organism, and not in the table's order.

Column: gb-2011-12-9-r89.nxml--Gene; gb-2011-12-9-r89.nxml--Unnamed_0; gb-2011-12-9-r89-S4.XLS-SI_Table_3-Additional_file_4_Primers_and_restriction_enzyme_digestion_assays
Caption: loss, not closely related to each other by self-report, 10 were homozygous for CX26 c.**3**  Allele frequency among unrelated deaf and controls of the same population of origin as the probandGeneTMC1CDH23MYO15AWFS1TECTA
Genes (5): CDH23 MYO15A TECTA TMC1 WFS1

Column: gb-2011-12-9-r89-S2.XLS-Sheet1-Unnamed_1
Caption: human orthologues of mouse genes responsible for syndromic or non-syndromic hearing loss. Targets were 8**2**  Additional file 2Table of captured sequences  Click here for file
Genes (243): ABR ACAN ACTG1 ADGRV1 ALDH1A2 ALMS1 AP3D1 APAF1 AQP4 ATF2 ATOH1 ATP2B2 ATP8B1 AXIN1 BARHL1 BBS1 BBS4 BCR BDNF BLOC1S5 BLOC1S6 BMP4 BSN BSND CACNA1D CACNB2 CACNG2 CASP3 CCDC50 CDH23 CDKN1B CDKN2D CELSR1 CHD7 CHRNA9 CKB CLDN11 CLDN14 CLDN9 CLIC5 CLRN1 COCH COL11A1 COL11A2 COL2A1 COL4A3 COL4A4 COL4A5 COL9A1 CPLX1 CRYM DDR1 DIAPH1 DIO2 DIO3 DLX2 DLX5 DMD DSPP DVL1 DVL2 DVL3 EDN3 EDNRB EPHB1 EPHB2 EPHB3 ERBB4 ESPN ESR2 ESRRB EYA1 EYA4 FABP4 FAS FBXO2 FGF3 FGFR1 FGFR2 FGFR3 FIGN FOXG1 FOXI1 FZD3 FZD6 GATA3 GBX2 GFI1 GJB2 GJB3 GJB6 GLI3 GPSM2 GPX1 GRHL2 GRID1 GRXCR1 GSDME GUSB HAL HES1 HES5 HGF HMX2 HMX3 HOXA1 HOXA2 HOXB1 IFT88 IGF1 ITGA8 JAG1 JAG2 KCNE1 KCNJ10 KCNMA1 KCNQ1 KCNQ4 KIT KITLG LAMA2 LARGE1 LFNG LHFPL5 LMO4 LMX1A LOXHD1 LRIG3 LRP2 LRTOMT MAFB MAP1A MARVELD2 MCOLN3 MITF MKKS MOS MPV17 MSX2 MTAP MYH14 MYH9 MYO15A MYO1A MYO3A MYO6 MYO7A NAV2 NDP NEU1 NEUROD1 NEUROG1 NF1 NOTCH1 NOX3 NOXO1 NR4A3 NTF3 NTN1 NTRK2 NTRK3 OC90 OTOA OTOF OTOG OTOP1 OTX1 OTX2 PAX2 PAX3 PCDH15 PDZD7 PHEX PJVK PNOC POU1F1 POU3F4 POU4F3 PROP1 PRPS1 PRRX1 PRRX2 PTK7 PTPRQ RARA RARB RARG RASA1 RDX S1PR2 SCARB2 SCRIB SERPINB6 SIX1 SIX5 SLC12A2 SLC12A6 SLC12A7 SLC17A8 SLC19A2 SLC1A3 SLC26A4 SLC26A5 SLC30A4 SLC4A11 SLC4A7 SLC9A1 SMS SNAI2 SOBP SOD1 SOX10 SOX2 SOX9 SPRY2 ST3GAL5 STRC TBX1 TBX10 TCOF1 TECTA TGFA TGFB2 THRA THRB TJP2 TMC1 TMIE TMPRSS3 TNFRSF11B TPRN TRIOBP TRPV4 TSHR TUB TYRP1 UCN USH1C USH1G USH2A VANGL2 WFS1 WHRN

Column: gb-2011-12-9-r89-S1.XLS-Table_1-Additional_file_1_The_human_genes_captured
Caption: Targets were 82 human protein-coding genes, two human microRNAs and the human orthologues of **1**  Additional file 1Table of human genes captured  Click here for file
Genes (231): ABR ACAN ACTG1 ALDH1A2 ALMS1 AP3D1 APAF1 AQP4 ATF2 ATOH1 ATP2B2 ATP8B1 AXIN1 BARHL1 BBS1 BBS4 BCR BDNF BLOC1S5 BLOC1S6 BMP4 BSN BSND CACNA1D CACNB2 CACNG2 CASP3 CCDC50 CDH23 CDKN1B CDKN2D CELSR1 CHD7 CHRNA9 CKB CLDN11 CLDN14 CLDN9 CLIC5 COCH COL11A1 COL11A2 COL2A1 COL4A3 COL4A4 COL4A5 COL9A1 CPLX1 CRYM DDR1 DIAPH1 DIO2 DIO3 DLX2 DLX5 DMD DSPP DVL1 DVL2 DVL3 EDN3 EDNRB EPHB1 EPHB2 EPHB3 ERBB4 ESPN ESR2 ESRRB EYA1 EYA4 FABP4 FAS FBXO2 FGF3 FGFR1 FGFR2 FGFR3 FIGN FOXG1 FOXI1 FZD3 FZD6 GATA3 GBX2 GFI1 GJB2 GJB3 GJB6 GLI3 GPSM2 GPX1 GRID1 GRXCR1 GSDME GUSB HAL HES1 HES5 HGF HMX2 HMX3 HOXA1 HOXA2 HOXB1 IFT88 IGF1 ITGA8 JAG1 JAG2 KCNE1 KCNJ10 KCNMA1 KCNQ1 KCNQ4 KIT KITLG LAMA2 LARGE1 LFNG LMO4 LMX1A LOXHD1 LRIG3 LRP2 LRTOMT MAFB MAP1A MCOLN3 MITF MKKS MOS MPV17 MSX2 MTAP MYH14 MYH9 MYO15A MYO1A MYO3A MYO6 MYO7A NAV2 NDP NEU1 NEUROD1 NEUROG1 NF1 NOTCH1 NOX3 NOXO1 NR4A3 NTF3 NTN1 NTRK2 NTRK3 OC90 OTOA OTOF OTOG OTOP1 OTX1 OTX2 PAX2 PAX3 PCDH15 PDZD7 PHEX PNOC POU1F1 POU3F4 POU4F3 PROP1 PRPS1 PRRX1 PRRX2 PTK7 PTPRQ RARA RARB RARG RASA1 RDX S1PR2 SCARB2 SCRIB SERPINB6 SIX1 SIX5 SLC12A2 SLC12A6 SLC12A7 SLC17A8 SLC19A2 SLC1A3 SLC30A4 SLC4A11 SLC4A7 SLC9A1 SMS SNAI2 SOBP SOD1 SOX10 SOX2 SOX9 SPRY2 ST3GAL5 STRC TBX1 TBX10 TCOF1 TECTA TGFA TGFB2 THRA THRB TJP2 TMC1 TMIE TMPRSS3 TNFRSF11B TRIOBP TRPV4 TSHR TUB TYRP1 UCN USH2A VANGL2 WFS1

Column: gb-2011-12-9-r89-S1.XLS-Table_1-Unnamed_3
Caption: Targets were 82 human protein-coding genes, two human microRNAs and the human orthologues of **1**  Additional file 1Table of human genes captured  Click here for file
Genes (30): CLDN14 COL11A2 ESPN GJB2 GJB6 GPSM2 GRXCR1 HGF LRTOMT MARVELD2 MYO15A MYO3A MYO6 MYO7A OTOA OTOF PCDH15 PJVK PTPRQ RDX SERPINB6 SLC26A4 SLC26A5 STRC TECTA TMC1 TPRN TRIOBP USH1C WHRN

Column: gb-2011-12-9-r89-S1.XLS-Table_1-Unnamed_4
Caption: Targets were 82 human protein-coding genes, two human microRNAs and the human orthologues of **1**  Additional file 1Table of human genes captured  Click here for file
Genes (18): CCDC50 COCH COL11A2 DIAPH1 DSPP EYA4 GJB6 GRHL2 GSDME MYH14 MYH9 MYO1A MYO6 MYO7A POU4F3 SLC17A8 TJP2 TMC1
